Paper: PMC11399136
Source: Rummagene, which extracts columns of genes from supplementary tables. Genes are given as human symbols even where the study used another organism, and not in the table's order.

Column: 41598_2024_Article_71667.nxml-Table_1-Unnamed_0
Genes (9): FANCC, CHEK2, APC, DICER1, RAD21, BRCA2, KRAS, FANCF, TP53
